Gene lists read by software from the paper's tables and supplementary files (Rummagene). Names were converted to human gene symbols, whatever the organism studied; row order is not kept.

Genes (89): ABTB2 ACTN3 ADCY9 ADGRG3 APOBEC3D CCDC28B CD6 CD82 CD9 CDKN3 CERCAM CNR2 CX3CR1 CXCR6 DENND2D DNAH10 ENC1 ERRFI1 FBXL12 FUT7 FZD3 GBP1 GGT7 GIMAP4 GIMAP7 GIMAP8 GNAL GOLM1 GZMK HAPLN3 ICOS IL2RA ITGA6 ITPRIP KIFC3 KRT5 LGMN LGR6 MAN1A1 MANEAL MAP9 MED11 METRNL MMRN1 MRPS9 MXI1 MYO1C MYO3B NECTIN1 NPDC1 PHLDA1 PIM3 PLIN2 PNPLA4 PRSS23 PSMA4 PTPN6 PYCR1 RDH10 RMI1 RNASE6 SH2D2A SHLD1 SLA2 SNUPN SQLE ST3GAL4 SYNGR1 TESPA1 TGFA THAP8 TIPE2 TMA16 TMCC3 TMEM255A TMEM60 TNFAIP8 TNFSF10 TOB1 TPD52L1 TVP23C UBXN4 VPS26B VSTM2B XCL1 ZC3H12A ZNF14 ZNF418 ZNF776
Column: mmc2.xlsx-Nkcells_bnAbvsControl_n_4-Gene
Caption: bnAb group versus control subjects without bnAbs, one of which was RAB11FIP5 (Figure S2A; **Table S2**)  Table S2. Significantly Changed Transcripts in bnAb versus Control NK Cells by RNA-Seq, Related to Figure 2

Genes (264): ABHD17C ABHD18 ACAA1 AGAP6 AK1 ALS2CL AMY2B AP1G2 ARHGAP10 ARHGAP45 ARHGEF1 ARL6IP1 ARMH1 ARPP19 ASMTL ATP1B3 ATXN3 AUP1 B2M BIN2 BMERB1 BPGM BTBD1 C12orf75 CALM1 CALM2 CARMIL2 CASP2 CCDC57 CCNL2 CCR7 CD3G CD8A CD99 CDK5RAP3 CELSR1 CENPT CEP20 CEP41 CERS5 CFAP44 CHMP1A CHSY3 CIRBP CLCC1 CLDN15 CRADD CRX CSAD CST7 DCHS1 DERL1 DHRS7 DKC1 DR1 DSTN EEF2K EID1 EIF5A2 ELOC ENPP4 EPHB4 EVC2 EYA3 F2R F8 FAM193B FAM53B FAS FBXO7 FGFBP2 FKBP5 FOXD1 FOXO4 GABBR1 GAL3ST4 GALNT10 GDPD3 GGT7 GLB1L2 GNG2 GOLGA8A GOLGA8B GPC2 GPI GPR137B GPRASP1 GPRIN1 GSTK1 GSTM2 GUK1 GZMA GZMH HAUS5 HINFP HLA-B HMGN3 HMGN4 HNRNPA3 HOPX ICAM3 IER3IP1 IFITM1 IL11RA ILF3 ILRUN INTS6L ITGB1 ITIH4 JAKMIP2 KAT2A KCND1 KIAA1671 KLRG1 KRABD3 LIG1 LMF1 LOC728392 LRCH4 LRP10 LRPAP1 LTB4R LTBP3 LUC7L3 MAF MAGED2 MAN2C1 MATCAP1 MEGF6 MIGA2 MLEC MSANTD2 MSC MST1 MTRF1 MYL12B MYO6 NACA NACC1 NBPF15 NCALD NCOA6 NDUFB4 NDUFB8 NDUFS2 NECTIN3 NICN1 NKG7 NKTR ORAI1 ORC2 PABPC1L PAN2 PCGF3 PCSK4 PDGFD PDIA3 PGGHG PHKA2 PIK3CG PLAAT3 PLXDC1 POLI PPP1R3E PPP2R2B PPP2R5C PRKCB PRSS23 PTCD3 PTMS QTGAL RAB11FIP5 RAB22A RAB27A RABGAP1L RAP1A RAP1B RAP2A RASSF5 RBM5 RCN2 RFTN1 RHPN1 RNF123 RNF5 RNPS1 ROBO3 RPL36A RPP21 SAP25 SCAI SCP2 SEC31B SERBP1 SF3B1 SGSM2 SGSM3 SH2B1 SHC1 SHISA5 SKP1 SLC25A29 SLC35B2 SLC41A3 SLC5A5 SLC66A3 SLC7A6 SPEG SPIN3 SPN SPPL2B SRP9 SRPK2 SRSF6 ST8SIA6 STARD7 STIM1 STK11IP STOM STX16 STX4 SYT11 TBC1D19 TBPL1 TERF1 TMBIM6 TMEM63A TMEM64 TMX4 TNK1 TP63 TPGS2 TPST2 TRAM1 TRIM13 TRMT11 TSPAN2 TTC3 TTC31 TUBGCP6 TYK2 UAP1 UBE2D3 UBXN11 USB1 VCF1 VPS26B WDR1 WDR13 WDR6 YPEL3 YTHDC2 YWHAQ ZBTB38 ZBTB40 ZDHHC11 ZMYM6 ZNF491 ZNF512B ZNF558 ZNF683 ZNF785 ZNF814 ZNF83
Column: mmc1.xlsx-bnabvsControl-symbol
Caption: individuals who developed bnAbs, 222 of which differed by more than 2-fold (Figure 1A; **Table S1**)  Table S1. Significantly Changed Transcripts in bnAb versus Control PBMCs by RNA-Seq, Related to Figure 1

Genes (25): CCL3L3 CCL5 CD300A CD3E CD7 FCER1G FOS GZMB GZMH IFITM3 IFNG IGFBP7 IL2RB ISG15 KLRB1 KLRF1 KLRG1 LGALS1 MAP3K8 PLAC8 RAB11FIP5 SELL SPON2 XCL1 XCL2
Column: mmc3.xlsx-FIP5cells_Markers1-Gene
Caption: NK cells compared to RAB11FIP5 negative NK cells and 18 transcripts downregulated (Figure 6D; **Table S3**)  Table S3. Significantly Changed Transcripts in RAB11FIP5 High-Expressing NK Cells Compared with All Other NK Cells by scRNA-Seq, Related to Figure 6

Paper: PMC6176872
